Paper: PMC2625353
Gene lists read by software from the paper's tables and supplementary files (Rummagene). Names were converted to human gene symbols, whatever the organism studied; row order is not kept.

Column: 1752-0509-2-95.nxml--Gene_Name
Caption: for CFS (see Methods section for details) [38]. We chose to focus on SNP rs**1**  Average absolute value of severity associations for the SNPs within eight candidate genesPOMCNR3C1CRHR2THTPH2SLC6A4CRHR1COMT
Genes (8): COMT, CRHR1, CRHR2, NR3C1, POMC, SLC6A4, TH, TPH2
